Paper: PMC7069912
Source: Rummagene, which extracts columns of genes from supplementary tables. Genes are given as human symbols even where the study used another organism, and not in the table's order.

Column: 277_2020_3953_MOESM1_ESM.xlsx-Tab_S1-TruSight_RNA_Pan-Cancer_Target_Genes
Caption: (XLSX 64 kb)
Genes (98): ABI1 ADM BCL11A ACSL6 ACER1 BARD1 ANLN ATRX ATRNL1 AURKA BCL2 AFF1 AK5 AHR AFF3 AIP ACVR1C ADD3 AHCYL1 ASMTL APC AHRR ABL1 ATG13 ATL1 ABCC3 ACSL3 ATG5 AR AGR3 ATIC ACVR2A ATP1B4 ABLIM1 AKR1C3 ARFRP1 AKAP9 ALK ALDH1A1 BCAS4 APLP2 AKAP12 ARHGEF12 AK2 AURKB BCAS3 BAP1 ATR ASPH ARNT ALDH2 ATF3 ACSBG1 ARID2 ARRDC4 AXL ARHGEF7 ANGPT1 AHI1 ATF1 APH1A AKAP6 ARHGAP20 ATP8A2 ACVR1B ARHGAP26 AMER1 AUTS2 AFF4 AXIN1 ANKRD28 ACE ALDOC ARID1A ASPSCR1 BACH1 AKT1 AMH AKT2 ATM ARAF APOD BAZ2A BCL2A1 BACH2 BAX ACACA ASTN2 ABL2 BCL10 ACKR3 BCL2L1 AKT3 BCL11B BAIAP2L1 ASXL1 BAG4 ARIH2

Column: 277_2020_3953_MOESM1_ESM.xlsx-Tab_S1-Unnamed_1
Caption: (XLSX 64 kb)
Genes (99): CCDC28A CDC73 CCND2 CBFB CACNA1G BCR CD28 CDC25A BRAF CCND1 CAPZB CDK1 CCNB3 BCOR CD79B ZFTA BCL6 CCK CAD CAMK2G CD19 CASP3 CD79A CCNG1 BTLA CARM1 CANT1 EMSY CD274 BTG1 CD74 CBLC BCL2L2 BTG2 WDCP CD44 CAMTA1 CCNB1IP1 BCL9 CARD11 CACNA2D3 CCNE1 BCL7A BDNF BTBD18 CFAP68 BRD3 CBFA2T3 CD22 CDC25C BTK KNL1 CCNA2 BRD4 CDH1 CARS1 CAMK2B BKGD BHLHE22 C2CD2L CDC42 CBLB BUB1B BRCA2 BMP4 CACNA1F BMPR1A CCT6B CCND3 BRD1 CDH11 BIN1 CDC14B CCDC6 CAV1 CD36 CDC14A BCORL1 CAPRIN1 BRSK1 CCL2 CALR BRWD3 BICC1 BIRC3 CCDC88C CBL BCL3 CAMK2A CD58 BRIP1 CASP8 CCAR2 CD8A CASP7 BRCA1 BIRC6 CD70 BLM

Column: 277_2020_3953_MOESM1_ESM.xlsx-Tab_S1-Unnamed_2
Caption: (XLSX 64 kb)
Genes (100): CSNK1G2 CTRB1 CPS1 CLP1 CDX2 CYP2C19 CNBP DACH1 CLTA CHD6 CTNNA1 CNTN1 CDK5RAP2 CPSF6 CHL1 CRTC1 CREB3L1 CKS1B CHEK1 CTLA4 CKB CDKN2D CDKN2A CTNND2 CEBPD CRLF2 CDK8 CHMP2B CEP170B CRTC3 DAXX CREB3L2 CREBBP CREB1 CSF1 CENPU CNTRL CDK6 CLTCL1 CDK7 CTSA CEP85L CYP1B1 UTP4 CDK4 CEBPB COL3A1 CIC CDKN2B COX6C COMMD1 CIT COL9A3 CXCR4 CDK2 COL11A1 COG5 CHD2 CUX1 CHUK CSF3R COL6A3 CHST11 CIITA CEBPE CMKLR1 CHIC2 CSF3 COL1A2 CPNE1 CHEK2 CDKN1C CDX1 CENPF COL1A1 CEP57 CDK9 CSNK2A1 CDKN1A CNOT2 CEBPA CTNNB1 CTDSP2 CXXC4 CTCF CYLD CRKL CLTC CHN1 CSF1R CHCHD7 CYFIP2 CXCL8 CDKN2C CDKN1B CRADD CDKL5 CDK12 DACH2 DAB2IP

Column: 277_2020_3953_MOESM1_ESM.xlsx-Tab_S1-Unnamed_3
Caption: (XLSX 64 kb)
Genes (100): ERBB3 DDX6 DNM2 DDR2 DCLK2 EPHA3 ELK4 ERCC4 DPYD EPHA5 DGKB DUSP22 ERCC1 EED DLEC1 DDX39B DKK2 EDIL3 DDX5 ELL EPHA7 DTX4 DOT1L EPC1 ENPP2 EIF4E DOCK1 DTX1 DDB2 EGR3 ERBB2 EGR4 ESR1 ETS2 DKK4 EPCAM E2F1 DDX3X DDX10 ERCC2 EPOR EP300 ERCC6 DUSP2 DIRAS3 EPHA10 DMRT1 ELF4 EPHB6 ECT2L DIS3L2 EBF1 EML1 DICER1 DKK1 DUX4 ELP2 EGF ERCC5 ETV1 DLL3 EEFSEC EPHA2 EGR1 DGKI EGFR DNM1 EP400 ELOVL2 DGKZ DLL1 ETS1 ERBB4 DDX20 DNM3 EPO DUSP9 DST DEK DDIT3 ERCC3 ERG ERLIN2 DMRTA2 DNMT1 DUSP26 DPM1 ERC1 EDNRB EML4 DLL4 ETV4 DCN EPHB1 EGR2 EPS15 EIF4A2 DNMT3A ELN DNAJB1

Column: 277_2020_3953_MOESM1_ESM.xlsx-Tab_S1-Unnamed_4
Caption: (XLSX 64 kb)
Genes (99): FHIT FGF4 FANCB FIP1L1 FGF9 FANCF FOXO3 FAS EYA1 FRK FUT1 FBN2 FANCI FSTL3 FOS FGF6 VEGFD FGF3 FOXO1 FBXW7 FOSL1 FCGR2B FOXL2 TAFA5 FANCG GATA2 EXT1 EWSR1 FLI1 FH EZR EZH2 FZD7 FGF8 GABRG2 CEP43 TENT5C FAF1 FNBP1 FANCE GANAB EYA2 GAS7 FUS FHL2 FLT1 FOXP1 FBXO31 FCGBP ETV5 FZD8 FZD2 FZD6 FOXO4 FGF1 FCRL4 FANCL FGF19 FGF10 FLT3 FOSB FGF2 FGFR4 FBXO11 FASLG FANCD2 FANCC FLNC GAS1 FANCA FRS2 PIMREG FGFR2 GAB1 FGF14 FZD3 FGFR3 GATA1 EXT2 FGF23 FRYL FLNA FLT4 FRMPD4 EXOSC6 FLT3LG FANCM FGF13 TAFA2 FLCN FEN1 FLYWCH1 GADD45B FZD10 FEV ETV6 FGFR1OP2 FGFR1 RTL8B

Column: 277_2020_3953_MOESM1_ESM.xlsx-Tab_S1-Unnamed_5
Caption: (XLSX 64 kb)
Genes (98): HLF HECW1 H2AC16 H1-3 HIF1A GSTT1 GDF6 H2BC11 GOSR1 GNA11 HSP90AA1 HMGA1 HOXA3 GNAI1 HDAC5 H4C9 GNG4 HMGB1 GOLGA5 GTSE1 HSPA5 HSPA4 HOXA10 GNAS H2BC12 HOXA13 GIT2 GLI1 HSPA2 H2AC11 GRIN2A GRB2 GOT1 GRB10 HAS2 GNAQ H1-2 ADGRG7 HES1 HSP90AB1 HOXD13 GFAP HIP1 GOPC H2AC6 HOOK3 HNRNPA2B1 HDAC4 GHR ADGRA2 HOXA11 HOXC13 HOXC11 GPR34 GRID1 GTF2I HIPK2 H2AC17 GATA3 HOXD9 H1-4 HSPA1A GRM3 GNA12 HIPK1 HDAC7 HMGA2 HRAS H2BC17 GPC3 GSN HHEX HGF GRIN2B HDAC2 HERPUD1 GPHN GRM1 HOXA9 GSK3B GRHPR HNF1A H3-3A H3C2 HEY1 GNA13 HEPH HDAC1 HES5 GMPS GATA6 HDAC3 GLI3 GID4 HDAC6 GBP2 H2AX HOXD11

Column: 277_2020_3953_MOESM1_ESM.xlsx-Tab_S1-Unnamed_6
Caption: (XLSX 64 kb)
Genes (100): ICAM1 INPP4B ID3 KANK1 IKZF1 JAG2 KDM2B ITGB3 IL1B KRAS IL12RB2 IRF4 IL21R IL1RAP KTN1 IKZF3 ITPKA IKBKB LCK ITGAV IL3 ID4 IRS1 JUN IFRD1 IDH2 KCNB1 IGFBP2 KLK2 INPP4A KMT2A KMT2D JAK3 KMT2B JAZF1 IL1R1 KALRN KLK7 SHTN1 IL7R JARID2 KDR KEAP1 KLHL6 IL2 JAK1 LAMA1 KIT IRF8 KAT6A IKBKE IL6 IGFBP3 KIF5B IDH1 KDM4C IGF1R ITGA7 DRC9 KPNB1 KDM1A LCP1 KDM5A KMT2C HTRA1 INPP5D IRF1 CIP2A ITGA8 HUWE1 IRS2 IFNG KDM6A CILK1 KIAA0232 JAK2 IBSP IL13 ITGA5 IRS4 LAMP2 KSR1 IRF2BP2 IGF1 KAT6B IL2RA KIAA1549 IKZF2 ID1 ITK INPP5A LASP1 INHBA KDM5C KAT2B KLF4 LAMA5 KDSR IL13RA2 IL15

Column: 277_2020_3953_MOESM1_ESM.xlsx-Tab_S1-Unnamed_7
Caption: (XLSX 64 kb)
Genes (96): MRTFB MLH1 LRRK2 MDC1 MAP2 LNP1 LMO2 MLLT3 MITF LRRC59 MAP2K3 LRP1B MRTFA MIB1 LPXN MAFB AFDN MAPRE1 MKI67 TMT1B MAP2K7 OGA MAP3K1 IRAG2 MAF MDH1 LIFR LGR5 LYL1 MLF1 MED12 MAX MATK LRRC7 LMO7 MGMT MLLT10 MEAF6 MECOM MAGED1 MLLT11 LYN MAP3K14 MDM4 LTBP1 LPP MCL1 MAP2K5 MIPOL1 MEF2D LRIG3 MAP3K7 MAPK8IP2 MEN1 MELK MAP3K6 LOX LFNG LRRC37B LHX2 MBNL1 MBTD1 LRPPRC LGALS3 MACROD1 MFNG LHFPL6 MLLT1 MB21D2 MET MAPK1 MAP2K1 MEF2B MDM2 METTL18 LEF1 LPAR1 LRP5 LHX4 MAD2L1 LEFTY2 MAP2K2 MAPK9 LINGO2 MAGEE1 LMBRD1 MEF2C MAPK3 MAML2 LMO1 MADD MAP2K6 MAP2K4 MAML1 MAPK8 MALT1

Column: 277_2020_3953_MOESM1_ESM.xlsx-Tab_S1-Unnamed_8
Caption: (XLSX 64 kb)
Genes (99): PAFAH1B2 MYH9 NDE1 MYO18A NCAM1 NCOA1 OLR1 MN1 MUC1 NDUFAF1 NOTCH2 NGFR NBN NF2 NOTCH3 NR4A3 NTF3 NDC80 NTF4 NUTM2A NSD1 NGF MTOR MUTYH P2RY8 OLIG2 NFKBIA NCOR2 NFIB MMP9 MYB MTUS2 MYCN NIPBL NOTCH1 NR3C1 OMD NRAS NFKB2 MPL MYBL1 NCOA4 NUTM1 NTRK1 NODAL NCOA2 MYO1F MTCP1 NUP107 NACA MYCL NEURL1 OFD1 MSH2 MRE11 NT5C2 NUTM2B NUP98 NBR1 NCSTN NCKIPSD MLLT6 NOS3 NOD1 NAPA MYH11 MSI2 NUP93 MSH6 NUP214 NFATC1 NKX2-5 MSH3 NIN NOTCH4 MYC NR6A1 NPM2 MSN NEDD4 NCOA3 NDRG1 MYD88 MNAT1 NPM1 NUMA1 NONO OLIG1 NAB2 NFKB1 MMP7 NKX2-1 NTRK3 MNX1 NFE2L2 NFATC2 NTRK2 NF1 NAV3

Column: 277_2020_3953_MOESM1_ESM.xlsx-Tab_S1-Unnamed_9
Caption: (XLSX 64 kb)
Genes (100): POSTN PAX7 PPP2R1B PMS2 PAK6 PDCD1LG2 PLAG1 PRICKLE1 POLD4 PASK PPP3R1 PLAU POM121 PAPPA PPARGC1A PLPP3 PIM1 PDGFRB PHB1 PCM1 PML PIK3R1 PIK3CA PPP2CB PLA2G2A PDCD11 PDCD1 PPARG PLAT PRDM7 POFUT1 PPP4C PLCG2 PEG3 PCLO PBX1 PAX8 PIK3CB PDE4DIP PDGFA POU5F1 PAX3 PRDM1 PCBP1 PFDN5 PBRM1 POLD1 PPP3CC POU2AF1 PC PIK3R2 POT1 PATZ1 PDGFRA PI4KA PER1 PDGFD PHF6 PLCG1 PPP1CB PAK1 PPP3CA PIK3CD POMGNT1 PLA2G5 PPP1R13L PDK1 PHF23 PCNA PAK5 PCSK7 PRG2 PPP3CB PMS1 PAK3 PLCB4 PPFIA2 PPM1D PKM PRDM16 PTPA PRCC PDGFB PAG1 PHOX2B PLEKHM2 PPP3R2 PPP1R13B PLCB1 PRF1 PIK3CG PAX5 PPFIBP1 PHF1 PPP2R1A POLR2H PPP2R2B PICALM PALB2 SLC66A3

Column: 277_2020_3953_MOESM1_ESM.xlsx-Tab_S1-Unnamed_10
Caption: (XLSX 64 kb)
Genes (99): PTPRK PTPRO PSEN1 RUNX2 RUNX1 RASGRF2 PRSS8 RASGEF1A PTPRA RAC3 RNF213 PTPRR RANBP17 RAD21 PTK2B RAP1GDS1 RPN2 PRKDC RHOA PRKCA PRKG2 PRKACA RAC2 RASAL1 PTCH1 RHOH PRMT8 RPN1 RELN PTGS2 PRMT1 RAD52 RERG RELA PTTG1 RPA3 RPS6KA3 PTCRA RASGRP1 PTK2 RPL22 PSD3 RANBP2 PTK7 RCSD1 RAD51D RCHY1 RECQL4 REEP3 RAC1 PTEN RBM15 RRM2B PRRX1 ROBO1 PROM1 PSMD2 RBM6 PRKACG RET PRKAR1A RPS21 RAD51 RPTOR RTEL1 RALGDS CARMIL2 RNF43 PTPN2 RICTOR PRKCB RTN3 PTPN11 PTBP1 RAD50 PTPN6 RASGRF1 ROS1 PRRX2 RMI2 RB1 RARA RCOR1 RGS7 RUNX1T1 PSIP1 RRM1 PRKCG RHBDF2 RPS6KA2 RPS6KA1 RAD51B ROBO2 RREB1 PRKCD RAF1 RAD51C RABEP1 RHOD

Column: 277_2020_3953_MOESM1_ESM.xlsx-Tab_S1-Unnamed_11
Caption: (XLSX 64 kb)
Genes (98): SMC3 SEPTIN9 SDHD SMO SQSTM1 SDHC SH3GL1 SLC7A5 SDHAF2 SPECC1 SBDS SERPINF1 SHC2 SMAD2 SMARCB1 SH3D19 SS18 SLC34A2 SSX4 SNX29 SRC SOX2 SNCG SIRT1 SEPTIN6 SOCS2 SARNP SRSF3 SNW1 SCN8A SP3 SLCO1B3 SIK3 SFRP4 SPRY4 SSX2 SDC4 SETD7 SKP2 SMARCA4 ST6GAL1 SH3GL2 SPTBN1 SOX10 SRRM3 SH3BP1 SOX11 SMAD6 SS18L1 SF3B1 SNAPC3 SPP1 SGPP2 SRGAP3 SSX1 SET SMARCA1 SORBS2 SOCS3 SLX4 SORT1 SERPINE1 SOD2 STAT1 SPRY2 SOS1 SMC1A SERP2 SMAP1 SP1 SSBP2 SEC31A SFRP2 SGK1 SPEN SOCS1 SNX9 SETBP1 S1PR2 SETD2 SMAD3 STAG2 SFPQ SRF SEPTIN5 SLC45A3 SHC1 SPOP SPTAN1 SRSF2 SLC1A2 SMARCA5 SH2D5 SIN3A SMAD4 SDHA SDHB RYR3

Column: 277_2020_3953_MOESM1_ESM.xlsx-Tab_S1-Unnamed_12
Caption: (XLSX 64 kb)
Genes (98): TERF1 TRIM27 TRIM33 TACC1 TLX3 TPM4 TGFB3 SULF1 TEAD3 STK11 STX5 TIRAP TGFBR3 TPR TAL1 TET1 STIL TP53 TRIP11 TENM1 TNC CDC50A TRHDE TAOK1 THADA TPO TBX15 TGFBR2 TERT TNFAIP3 TAL2 TPD52L2 TERF2 TCTA TOP1 TNFRSF10B TCL1A TFE3 TMEM230 TMPRSS2 TNFRSF10D TFG TP63 TFPT TCEA1 STAT3 TMEM127 SUFU SYK TLL2 TEAD4 TAF15 TLR4 STAT4 TGFB2 STAT5B TNF THBS1 TFRC TCF12 TBL1XR1 TRAF2 TEAD1 SYP STRN TRAF3 TFAP2A TAF1 TNFRSF6B TLX1 TNFRSF14 TRIM24 TPM3 TEC SUV39H2 TGFBI SUZ12 STAT5A TACC2 TCF7L2 TFEB TIAM1 TET2 TCF3 THRAP3 TNFRSF11A TNFRSF17 TEAD2 TRAF5 TACC3 STYK1 TFDP1 TOP2A TP53BP1 TOP2B SUGP2 STAT6 TP73

Column: 277_2020_3953_MOESM1_ESM.xlsx-Tab_S1-Unnamed_13
Caption: (XLSX 64 kb)
Genes (87): UFM1 TYK2 ZMYM2 NSD2 WNT7B ZNF384 ZNF331 WNT10A TUSC3 ZRSR2 ZFYVE19 U2AF2 TRPS1 VTI1A WIF1 USP6 TSHR XBP1 WDR70 ZFP64 ZNF207 WSB1 VHL YPEL5 WNT6 CCN6 ZNF444 WT1 WNT10B TTL ZMYM3 WDR18 ZC3H7A ZMIZ1 YWHAE ZIC2 XPC WNT5B WDFY3 VCAM1 UBE2B U2AF1 ZNF687 VEGFC ZC3H7B USP42 WNT11 WWOX USP5 TSC1 WDR90 WWTR1 WRN ZNF585B XIAP ZBTB16 UBE2C WDR1 WNT2B TTK UFC1 ZMYND11 USP7 WEE1 XPA VEGFA XRCC6 ZNF24 VGLL3 ZNF703 ZNF217 YY1AP1 ZFPM2 TSC2 YTHDF2 WNT3 NSD3 XKR3 USP16 WNT16 WNT8B XPO1 ZNF521 WNT4 TYMS YAP1 WASF2
